Paper: PMC6141466 (part 1 of 3)
Source: Rummagene, which extracts columns of genes from supplementary tables. Genes are given as human symbols even where the study used another organism, and not in the table's order.

Column: 41467_2018_6162_MOESM7_ESM.xlsx-4_-_Sig_CNAs-Unnamed_1
Caption: Supplementary Data 4
Genes (24): BMS1 WASHC2C SYT15 OR13A1 TMEM72 RASGEF1A ZNF33B ALOX5 FXYD4 HNRNPF RET CSGALNACT2 ZNF22 RASSF4 ZNF485 MARCHF8 PTPN20 ZNF487 ZNF239 ZFAND4 CXCL12 AGAP4 DEPP1 ZNF32

Column: 41467_2018_6162_MOESM7_ESM.xlsx-4_-_Sig_CNAs-Unnamed_2
Caption: Supplementary Data 4
Genes (100): CNOT1 CSNK2A2 RSPRY1 MMP15 ADGRG3 NKD1 MT4 NLRC5 C16orf78 OGFOD1 ZNF423 SHCBP1 SLC38A7 SIAH1 SLC6A2 CDH8 CBLN1 MT1M VPS35 DNAJA2 SPMIP8 MT3 ABCC12 CDH11 DOK4 CIAPIN1 CFAP20 CNGB1 MT1A CAPNS2 MT1E NETO2 NDRG4 MT1B LONP2 CES5A PSME3IP1 ITFG1 NUDT21 DRC7 MT2A CES1 COQ9 RBL2 CPNE2 GOT2 IRX6 ADGRG1 ADGRG5 PHKB GINS3 GNAO1 TOX3 TENT4B CETP NOD2 CCL22 IRX5 CYLD AKTIP GPT2 SLC12A3 MYLK3 CX3CL1 HDIP1 HERPUD1 N4BP1 MT1H SALL1 BRD7 PRSS54 CHD9 CCL17 ADCY7 HEATR3 ORC6 POLR2C MT1F CCDC102A KATNB1 MMP2 SETD6 ARL2BP ZNF319 NUP93 LPCAT2 FTO AMFR BBS2 MT1G PLLP MT1X RPGRIP1L KIFC3 CFAP263 USB1 CNEP1R1 ABCC11 SNX20 IRX3

Column: 41467_2018_6162_MOESM7_ESM.xlsx-4_-_Sig_CNAs-Unnamed_3
Caption: Supplementary Data 4
Genes (54): PLD6 SHMT1 RASD1 DRC3 PRPSAP2 COPS3 MAP2K3 MED9 LGALS9B SPECC1 FLII TOP3A GRAPL NATD1 FOXO3B SLC5A10 FBXW10 AKAP10 MAPK7 CDRT15L2 ATPAF2 MIEF2 SMCR8 TOM1L2 MFAP4 TVP23B TBC1D28 PEMT TMEM11 GRAP SLC47A2 ALDH3A2 B9D1 NT5M GID4 ALDH3A1 MPRIP ALKBH5 ULK2 EVPLL MYO15A SREBF1 DHRS7B LLGL1 RAI1 SLC47A1 SACK1G LGALS9C DRG2 FLCN EPN2 RNF112 TNFRSF13B USP22

Column: 41467_2018_6162_MOESM7_ESM.xlsx-4_-_Sig_CNAs-Unnamed_4
Caption: Supplementary Data 4
Genes (52): TRABD ACR ZBED4 TBC1D22A PANX2 SBF1 SYCE3 CHKB CPT1B CERK MAPK12 GTSE1 TRMU TAFA5 KLHDC7B SCO2 ATXN10 MOV10L1 MAPK11 MLC1 ARSA CDPF1 RIBC2 PKDREJ RABL2B MIOX PIM3 PPARA IL17REL DENND6B SHANK3 SMC1B PPP6R2 BRD1 TTC38 CELSR1 GRAMD4 SELENOO LMF2 PLXNB2 ADM2 WNT7B MAPK8IP2 SIRAL2 CIMAP1B ALG12 FBLN1 NCAPH2 CRELD2 TUBGCP6 HDAC10 TYMP

Column: 41467_2018_6162_MOESM7_ESM.xlsx-4_-_Sig_CNAs-Unnamed_5
Caption: Supplementary Data 4
Genes (14): ZNF74 AIFM3 SCARF2 DCAF5 KLHL22 SERPIND1 LZTR1 SLC7A4 P2RX6 SNAP29 THAP7 CRKL PI4KA MED15

Column: 41467_2018_6162_MOESM7_ESM.xlsx-4_-_Sig_CNAs-Unnamed_7
Caption: Supplementary Data 4
Genes (119): TARDBP DNAJC11 DFFB CASZ1 NMNAT1 PRDM16 DFFA AJAP1 ERRFI1 RNF207 MASP2 RBP7 FBXO2 TNFRSF8 CLSTN1 CA6 PIK3CD CFAP74 VAMP3 NADK AGTRAP KLHL21 AADACL4 SLC45A1 TMEM52 WRAP73 MFN2 DHRS3 PLCH2 LZIC KIAA2013 CCDC27 RERE GPR153 TNFRSF25 CFAP107 PLOD1 ICMT CTNNBIP1 PANK4 GNB1 PER3 TP73 MMEL1 MEGF6 SKI MTHFR PRAMEF1 TMEM201 PRKCZ SPSB1 ESPN GPR157 HES5 THAP3 MAD2L2 PARK7 NPPB ARHGEF16 PHF13 RER1 CALML6 LRRC47 MIIP CEP104 SRM TAS1R1 TNFRSF9 HES3 CENPS-CORT CAMTA1 PGD AADACL3 SLC2A7 SLC2A5 CIROZ FBXO44 CDK11B UBIAD1 SLC25A33 FAAP20 PLEKHG5 SLC35E2B ENO1 CHD5 CORT DRAXIN PEX10 C1orf174 GABRD NPPA PEX14 EXOSC10 VPS13D HES2 UTS2 NOL9 TPRG1L MORN1 ZBTB48 PRAMEF12 ACTRT2 RPL22 ACOT7 TTC34 KCNAB2 H6PD ANGPTL7 FBXO6 DISP3 PRXL2B TNFRSF14 MTOR UBE4B TNFRSF1B KIF1B CLCN6 NPHP4 CDK11A

Column: 41467_2018_6162_MOESM7_ESM.xlsx-4_-_Sig_CNAs-Unnamed_8
Caption: Supplementary Data 4
Genes (131): UBE2F PSMD1 RNPEPL1 GBX2 ATG4B UGT1A5 ALPG MAB21L4 RHBDD1 TIGD1 DIS3L2 KIF1A SAG TRIP12 DAW1 NMUR1 LRRFIP1 HJURP CAB39 SPP2 KLHL30 BOK UGT1A8 DTYMK USP40 UGT1A4 PASK ASB18 COL6A3 AGFG1 GPR35 AQP12A EIF4E2 PID1 COPS9 INPP5D THAP4 UGT1A3 ECEL1 DRC11 RAB17 OR6B3 SPHKAP SP110 C2orf72 COL4A4 CHRNG SP100 RBM44 CHRND TWIST2 GIGYF2 IRS1 MTERF4 ARMC9 PTMA HES6 GPR55 ILKAP HTR2B ANO7 OTOS B3GNT7 SCLY UGT1A10 MFF HDAC4 UGT1A7 CCL20 STK25 DOCK10 SP140L ITM2C ESPNL COPS8 ALPI ING5 EFHD1 AGXT AQP12B TM4SF20 MLPH IFT54 COL4A3 UGT1A1 NEU2 PER2 KCNJ13 SH3BP4 AGAP1 UGT1A9 NPPC TEX44 TRPM8 PPP1R7 ASB1 DUSP28 DNER DGKD GAL3ST2 NGEF ANKMY1 SPATA3 SNED1 NDUFA10 CAPN10 D2HGDH PDCD1 HDLBP SNORC COPS7B NYAP2 SP140 ATG16L1 FBXO36 PRR21 PDE6D ARL4C OR6B2 NUCLEOLIN SLC16A14 FARP2 PRSS56 UGT1A6 ALPP GPC1 ACKR3 NEU4 RAMP1 SLC19A3 PRLH

Column: 41467_2018_6162_MOESM7_ESM.xlsx-4_-_Sig_CNAs-Unnamed_9
Caption: Supplementary Data 4
Genes (47): CAPN15 LMF1 HBM CHTF18 FBXL16 MRPL28 AXIN1 RPUSD1 WDR90 NHLRC4 WDR24 PDIA2 HBZ RHOT2 ARHGDIG MPG RHBDF1 PIGQ WFIKKN1 NME4 METTL26 HBQ1 NPRL3 ANTKMT SNRNP25 POLR3K PGAP6 RAB11FIP3 LUC7L STUB1 RHBDL1 CCDC78 DECR2 MCRIP2 GNG13 RGS11 METRN HBA1 PRR35 CIAO3 FAM234A RAB40C HBA2 MSLN JMJD8 SOX8 HAGHL

Column: 41467_2018_6162_MOESM7_ESM.xlsx-4_-_Sig_CNAs-Unnamed_10
Caption: Supplementary Data 4
Genes (26): DEFA5 ERICH1 TDRP FAM90A14 OR4F21 KBTBD11 ZNF596 DEFB1 DLGAP2 CSMD1 MCPH1 CLN8 XKR5 DEFB109B ANGPT2 MYOM2 FBXO25 DEFA6 ARHGEF10 DEFA4 ZNF705G DEFB4B DEFA1 DEFA3 AGPAT5 DEFA1B

Column: 41467_2018_6162_MOESM7_ESM.xlsx-4_-_Sig_CNAs-Unnamed_11
Caption: Supplementary Data 4
Genes (23): TMEM240 ATAD3B ATAD3C CCNL2 SCNN1D MMP23B MXRA8 PUSL1 MIB2 AURKAIP1 TAS1R3 CPTP INTS11 VWA1 CDK11B ACAP3 DVL1 FNDC10 ANKRD65 SSU72 ATAD3A MRPL20 TMEM278

Column: 41467_2018_6162_MOESM7_ESM.xlsx-4_-_Sig_CNAs-Unnamed_12
Caption: Supplementary Data 4
Genes (18): ATP6V1E1 BID XKR3 OR11H1 POTEH ADA2 IL17RA TUBA8 GAB4 BCL2L13 CECR2 PEX26 TMEM121B HDHD5 USP18 MICAL3 CCT8L2 SLC25A18

Column: 41467_2018_6162_MOESM7_ESM.xlsx-4_-_Sig_CNAs-Unnamed_13
Caption: Supplementary Data 4
Genes (31): TMEM191B ZDHHC8 SEPTIN5 DGCR2 DGCR6 TSSK2 ESS2 UFD1 RANBP1 TRMT2A C22orf39 PRODH CDC45 SLC25A1 DGCR8 HIRA CLTCL1 TXNRD2 TANGO2 DGCR6L CLDN5 GNB1L GP1BB RTN4R RIMBP3 COMT ARVCF MRPL40 RTL10 GSC2 TBX1

Column: 41467_2018_6162_MOESM7_ESM.xlsx-4_-_Sig_CNAs-Unnamed_14
Caption: Supplementary Data 4
Genes (39): TRIML2 CCDC110 STOX2 CLDN24 DCTD CFAP96 ACSL1 IRF2 F11 CFAP97 UFSP2 FRG1 MTNR1A TRIML1 ZFP42 FRG2 ING2 ANKRD37 CENPU SORBS2 CYP4V2 KLKB1 PRIMPOL WWC2 DUX4 CLDN22 PDLIM3 SNX25 CDKN2AIP HELT TLR3 FAM149A FAT1 LRP2BP ENPP6 SLC25A4 TRAPPC11 RWDD4 CASP3

Column: 41467_2018_6162_MOESM7_ESM.xlsx-4_-_Sig_CNAs-Unnamed_16
Caption: Supplementary Data 4
Genes (86): SMN1 GAPT DIMT1 SGTB DHX29 ELOVL7 SETD9 IPO11 CENPH MIER3 PPWD1 IL31RA MTREX PLK2 TAF9 CDK7 CCNO PLPP1 SNX18 GTF2H2C RAD17 NNT FST MAP3K1 PARP8 MCIDAS RAB3C EMB CD180 LRRC70 ANKRD55 GPX8 GZMA KIF2A MOCS2 ISL1 NLN CDC20B ACTBL2 CCDC125 KGD4 CENPK TRIM23 CCNB1 MAST4 ARL15 PDE4D FGF10 MRPS30 SERF1A SMN2 ZSWIM6 C5orf34 ERCC8 HTR1A SMIM15 HCN1 GTF2H2C_2 ESM1 ADAMTS6 SERF1B DDX4 ITGA1 PIK3R1 NDUFAF2 RGS7BP TRAPPC13 OCLN HSPB3 SREK1IP1 GPBP1 GZMK PAIP1 CWC27 SLC30A5 SHISAL2B SLC38A9 MARVELD2 DEPDC1B SREK1 ITGA2 NDUFS4 PELO IL6ST RNF180 ERBIN

Column: 41467_2018_6162_MOESM7_ESM.xlsx-4_-_Sig_CNAs-Unnamed_17
Caption: Supplementary Data 4
Genes (199): IL27 PYCARD ITGAX PYDC1 RUSF1 ERI2 EIF3C TAOK2 SULT1A4 VWA3A PRKCB SETD1A SCNN1G SGF29 NFATC2IP TNRC6A PHKG2 TP53TG3B ITGAM TUFM GPR139 TMC7 VPS35L TP53TG3 COG7 ATXN2L ABCC1 RRN3 EEF2K KDM8 NDUFAB1 IL4R ACSM3 GPRC5B ERN2 USP31 ZG16 INO80E SEPHS2 IQCK BOLA2 PAGR1 ZNF48 CACNG3 NPIPB3 BMERB1 LYRM1 LDAF1 TGFB1I1 HSD3B7 ABCC6 ARHGAP17 GSG1L ITGAL YPEL3 SBK1 TBX6 ZNF668 SLC5A11 PDXDC1 ZNF764 CFAP119 KRABD5 CD19 ZNF771 TBC1D10B KIF22 CHP2 LAT STX4 NDE1 ORAI3 SYT17 MOSMO SLX1B PRSS8 KNOP1 CORO1A TMEM219 SEPTIN1 ACSM5 XYLT1 ARL6IP1 OTOA ZNF785 GP2 TP53TG3C ZNF768 AQP8 GGA2 XPO6 DCTN5 UBFD1 ZNF688 KATNIP CDIPT FBXL19 ITPRIPL2 RBBP6 EARS2 PPP4C SLC5A2 GDE1 KAT8 ZNF747 PRR14 UQCRC2 BOLA2B DNAH3 ITGAD ZNF629 CTF1 COQ7 MVP MARF1 CRYM ARMC5 PLK1 MYH11 ATP2A1 RABEP2 CLN3 MPV17L SPN GDPD3 MYL11 ASPHD1 PRSS53 ACSM2A SMG1 PRRT2 THUMPD1 COX6A2 RNF40 STX1B ACSM2B TLCD3B PRSS36 FBRS SPNS1 IL21R PALB2 TMC5 SH2B1 VKORC1 TRIM72 C16orf54 FUS NTAN1 SULT1A2 HS3ST2 DCUN1D3 LCMT1 ALDOA ANKS4B ZKSCAN2 METTL9 SULT1A1 DOC2A APOBR C16orf82 UMOD DCTPP1 SLX1A RPS15A HS3ST4 CEP20 CCP110 SCNN1B CD2BP2 ACSM1 IGSF6 SRCAP HIRIP3 FIMP1 SEZ6L2 BCL7C NUPR1 CDR2 ZNF267 PDZD9 EIF3CL ZP2 NOMO2 ZNF646 BCKDK MAPK3 POLR3E AHSP MAZ ZNF843 KCTD13 NOMO3 PDILT QPRT ZNF689 NSMCE1 SULT1A3 GTF3C1

Column: 41467_2018_6162_MOESM7_ESM.xlsx-4_-_Sig_CNAs-Unnamed_18
Caption: Supplementary Data 4
Genes (239): MAS1L ZSCAN23 ZNF311 RREB1 PPP1R11 H2AC14 SMIM13 H4C7 HLA-G H3C3 DCDC2 PRR3 H2AC17 ZSCAN31 PPP1R18 H2AC7 FOXF2 ID4 MDC1 NHLRC1 ERVFRD-1 H4C4 NRN1 GPX6 ADTRP H2AC13 MYLIP TRIM26 C6orf62 BMP6 OR2B3 DSP CAGE1 NOL7 JARID2 NKAPL PSMG4 UBD H4C13 POM121L2 POLR1H ABCF1 EXOC2 RBM24 SCAND3 H1-6 KIF13A H2BC15 TDP2 BTN3A2 HUS1B TRIM31 LY86 SERPINB6 MYLK4 ZKSCAN4 GCNT2 HMGN4 H3C7 NEDD9 ZSCAN16 H1-4 TMEM14B CARMIL1 OR2W1 H4C11 SLC17A2 EDN1 TRIM39 GABBR1 GMPR TPMT OR12D3 DHX16 OR12D2 TMEM14C ATXN1 H2AC4 BTN1A1 ZNF165 TUBB SLC22A23 TRIM10 H2BC3 WRNIP1 OR2B6 H2AC11 IER3 CDYL MOG BPHL NRSN1 OR2H2 OR11A1 TFAP2A ZNF391 FAM217A H3C6 OR10C1 TMEM170B PXDC1 GCM2 CD83 ECI2 RIOK1 H2AC1 GNL1 RNF39 H2BC9 ACOT13 H2AC16 TUBB2B MCUR1 F13A1 OR5V1 IRF4 H2BC14 TBC1D7 ALDH5A1 KDM1B TRIM39-RPP21 PAK1IP1 TRIM27 H2BC12 ZFP57 H3C11 H2AC8 PRL TRIM40 OR2J3 SLC17A3 GMNN FOXQ1 H2BC1 H4C8 H1-1 MRPS18B BTN2A1 ELOVL2 SLC35B3 H2BC5 KIAA0319 MAK RNF144B ZKSCAN3 GPX5 BTN2A2 H2AC12 H2BC13 DUSP22 SOX4 ZKSCAN8 ATAT1 E2F3 NQO2 BTN3A3 HLA-A NUP153 H1-5 H3C12 H3C2 HFE SERPINB9 BLOC1S5 HIVEP1 NRM PPP1R10 SLC17A1 RIPK1 FAM8A1 H4C5 FAM50B PHACTR1 DEK ZSCAN12 SERPINB1 H2BC11 FOXC1 H2AC15 H4C2 ZNF322 HDGFL1 TUBB2A OR2J2 TRIM38 H2AC6 RPP40 H4C9 TRIM15 H3C4 RANBP9 OR14J1 GMDS SNRNP48 H3C10 C6orf136 PRP4K RPP21 H4C12 ZNF184 H3C1 H4C3 SIRT5 RNF182 DTNBP1 ZSCAN26 RIPOR2 MRS2 H2BC17 FARS2 OR2B2 SCGN H1-2 EEF1E1 OR2H1 HLA-F HLA-E H4C6 H4C1 H1-3 CAP2 SSR1 GPLD1 LYRM4 FLOT1 ABT1 C6orf52 ZSCAN9 TXNDC5 BTN3A1 H3C8 MBOAT1 PRSS16 GFOD1 PPP1R3G CDKAL1 PGBD1 SLC17A4 SYCP2L

Column: 41467_2018_6162_MOESM7_ESM.xlsx-4_-_Sig_CNAs-Unnamed_19
Caption: Supplementary Data 4
Genes (179): ADGRF3 WDR43 CYRIA MSGN1 SMC6 RHOB RSAD2 IFT172 PCARE SNTG2 MFSD2B EHD3 PTRHD1 MEMO1 KIDINS220 CYS1 NOL10 TRMT61B MPV17 NRBP1 TSLIG3A CPSF3 EIPR1 DPY30 TRIB2 MBOAT2 SH3YL1 EFR3B ADI1 CGREF1 FAM110C RAD51AP2 XDH SOX11 ASXL2 GDF7 YWHAQ GAREM2 ALLC PUM2 CLIP4 WDR35 ALKAL2 BIRC6 LAPTM4A ID2 HS1BP3 LPIN1 KHK GEN1 KCNS3 RNF144A ADCY3 AGBL5 KLF11 YPEL5 OSR1 BABAM2 CENPO PREB DNAJC5G TMEM214 CIMIP5 SPATA31H1 SPDYA EMILIN1 LBH TTC27 UBXN2A KCNK3 TP53I3 ZNF513 LRATD1 RNASEH1 DNMT3A ATAD2B GREB1 OST4 YIPF4 DDX1 SLC66A3 PXDN TRIM54 ITSN2 UCN OTOF TTC32 SRD5A2 TPO NBAS APOB CENPA ATRAID GALNT14 CRIM1 CMPK2 TCF23 POMC ABHD1 ZNF512 VSNL1 SLC4A1AP RDH14 MYT1L ASAP2 HPCAL1 TOGARAM2 NLRC4 FNDC4 ALK ACP1 PPM1G ITGB1BP1 PPP1CB SLC30A6 LTBP1 RASGRP3 GCKR NTSR2 CIB4 MYCN RBKS PDIA6 RPS7 LCLAT1 DNAJC27 CIMIP2C SLC35F6 GRHL1 DTNB CAPN13 SELENOI MAPRE3 TMEM18 PLB1 WDCP ADAM17 CCDC121 SNX17 IAH1 KRTCAP3 SDC1 RAB10 RRM2 MRPL33 FAM228A SLC5A6 GTF3C2 ROCK2 DPYSL5 DRC1 NT5C1B COLEC11 KLHL29 PRR30 TRAPPC12 NT5C1B-RDH14 LDAH E2F6 SLC30A3 EIF2B4 GPN1 SF3B6 HADHA KCNF1 TAF1B SUPT7L KIF3C CAPN14 FOSL2 NCOA1 CAD PFN4 SPAST MATN3 ATP6V1C2 HADHB FKBP1B ODC1

Column: 41467_2018_6162_MOESM7_ESM.xlsx-4_-_Sig_CNAs-Unnamed_22
Caption: Supplementary Data 4
Genes (833): DNALI1 TCEA3 KTI12 PTCH2 LSM10 EPHX4 LUZP1 GPSM2 FGR PADI3 ALX3 DIPK1A GSTM4 TRIT1 AK4 PAQR7 DNAI3 PTP4A2 PHACTR4 NBPF6 TRNP1 L1TD1 EPHA10 GSTM5 PAX7 DNAJB4 HSPG2 PABPC4 SORT1 SRSF10 PLA2G2E E2F2 TSLIG1 MUL1 NSUN4 DIO1 TTLL7 ZSCAN20 BCAS2 SERBP1 ZNF697 EPHA2 MECR AUNIP NBPF10 CACHD1 RSBN1 ACOT11 PRPF38A IFI44 CZIB SLC30A7 HECTD3 USP1 ZNF684 SLC6A9 ECHDC2 MIGA1 C1orf122 SLC35D1 ACADM SMAP2 FNDC7 PROK1 KCNQ4 KDM1A CFAP276 TMCO4 PITHD1 TENT5C ZNHIT6 HSD3B2 PPIE LHX8 NECAP2 CC2D1B ZMYM6 GADD45A ZDHHC18 PTPRF TBX15 KANK4 SH3GLB1 RLF AKR7L BARHL2 ERICH3 MED8 HPDL LRP8 RSPO1 HYI SCMH1 MROH7 MCOLN2 SRSF11 FNDC5 NIPAL3 ZMYM1 KCNC4 ADGRL2 GFI1 HPCAL4 SDHB DPYD PADI1 TNNI3K EXO5 ZC3H12A BEND5 KCNA3 NT5C1A GRHL3 YARS1 CLCC1 MPL SPAG17 SLC6A17 ODF2L C1QC VTCN1 C1QB SLC71A1 YBX1 EVI5 ALPL EPHA8 CITED4 FAM43B MACO1 PLA2G2C BCL10 INPP5B TSPAN1 TMED5 PODN LDLRAP1 HAO2 AMIGO1 MRPS15 AMY1B ZFP69 GBP5 TRAPPC3 WNT2B AP4B1 AGBL4 HPCA POMGNT1 ALG6 RIMKLA PADI2 PINK1 YIPF1 CSF1 PPIAL4C EDN2 OXCT2 PPP1R8 RPS6KA1 TM2D1 NFYC CDC42 SELENOF KHDRBS1 PLA2G2D SESN2 YTHDF2 SLC16A4 KDF1 CLCA1 WDR77 RHOC ATP5IF1 TSSK3 ZYG11A IL22RA1 CLSPN CCDC163 AHCYL1 DIRAS3 C1orf50 TMEM167B PPT1 RPE65 DHCR24 CYP4A22 POLR3GL SYF2 SF3A3 ATP1A1 TEKT2 RAD54L MACF1 PHC2 BTBD19 MIER1 USP24 LAMTOR5 RPF1 HP1BP3 ANGPTL3 GPATCH3 SVBP GIPC2 RIMS3 PDIK1L SELENON NEXN CIMAP3 RUMY2 SYTL1 CD53 PUM1 PEX11B HMGCS2 F3 WARS2 SLC44A5 AGO4 CD58 UBE2U TMEM200B DMRTB1 C1QA GJB5 HMGCL GNG12 TMEM54 FOXD2 BMP8B PTGER3 CCDC30 OLFM3 OSCP1 PCSK9 CAPZB IL23R DNAI4 AMPD1 CCDC28B OMA1 KIAA0319L MICOS10-NBL1 HCRTR1 C1orf146 ST6GALNAC5 HS2ST1 EPHB2 RPA2 MARCKSL1 RNF186 NEGR1 CHIA BMP8A TLCD4-RWDD3 GPR3 C1orf94 TCEANC2 ST6GALNAC3 AKR1A1 C8A SASS6 DNTTIP2 PNRC2 LEPR SNIP1 ELAVL4 ADPRS FYB2 SEC22B CCN1 REG4 KIF17 ZFYVE9 KLHDC7A TMEM69 RAP1GAP SLC35A3 CAMK2N1 YRDC SPOCD1 NGF PDE4B FOXE3 RCC2 FOXD3 PLA2G2A MOV10 SYCP1 AMY2B SFN ST3GAL3 LURAP1 FAM131C CD101 SLC66A1 TAF12 ANKRD34A ADGRB2 RAB3B WNT4 ELOA CAP1 UBXN11 TMEM125 GPR61 FUCA1 GPN2 ELOVL1 MAP3K6 EEIG2 ID3 MTF2 THEMIS2 INKA2 MYBPHL EXTL2 DPH5 IFI6 JUN PTGFR ABCD3 DMBX1 BSND ADORA3 KPNA6 CYP4Z1 TXNDC12 SNRNP40 TEX38 CEP85 LEPROT DBT GPR88 TRIM63 DHDDS RABGGTB CNR2 FAM76A PIK3R3 SAMD13 TXLNA RAP1A TTC4 WDR3 EXTL1 TRIM45 ALDH4A1 PLPPR5 ARMH1 TYW3 ABCA4 SLC9A1 STRIP1 CCDC17 TAF13 KYAT3 MEAF6 GJB3 COL11A1 LRRC42 GNAT2 PPM1J LDLRAD2 MTFR1L ZNF691 GUCA2B DNAJC6 LRRC39 PALMD STIL PLA2G2F FPGT DYNLT4 SLC30A2 LRRC8B NKAIN1 RHCE FHL3 CTBS NDUFS5 BEST4 ZFP69B ATP5PB FBXO42 CPT2 GPX7 UBR4 PLPPR4 NBL1 CLCA2 DPH2 CEPT1 C1orf52 AHDC1 INSL5 S100PBP COL24A1 PDZK1IP1 RCAN3 ADGRL4 CHI3L2 GSTM2 DCDC2B MYCL CD2 CYP4A11 IFT25 RNF19B TTC22 ATP13A2 VWA5B1 DYNLT5 TMCO2 PTBP2 FNBP1L AGO3 MAGI3 ZYG11B ZMYND12 SSBP3 AKR7A2 RWDD3 HENMT1 LRRIQ3 BTF3L4 AK2 FAM110D GSTM3 EBNA1BP2 AKNAD1 EFCAB14 NRAS LRRC7 LCK PRKACB C1orf216 WLS PTPN22 AKR7A3 EPS8L3 CFAP144 RPS8 TSHB GBP3 LYPLA2 SZT2 MFSD2A LPAR3 TESK2 FGGY CD52 MAP7D1 TSPAN2 AMPD2 SDC3 TMEM222 TMEM53 UBXN10 COL9A2 DENND2D PIGV CROCC RCC1 SYNC BSDC1 TRIM33 PKN2 SLC2A1 MAGOH LRRC40 ERMAP SGIP1 MCOLN3 CD164L2 WDTC1 NCDN MRTO4 ITGA10 ORC1 TGFBR3 FABP3 WASF2 FUBP1 LIN28A FOXJ3 DR1 AK5 OVGP1 UTP11 XKR8 TAS1R2 FAAH ATXN7L2 SMIM12 PRDX1 GNAI3 AMY2A KIF2C MTF1 ARTN DCLRE1B PTPRU EIF4G3 HFM1 MED18 CYB5R5 FAF1 FPGT-TNNI3K RBMXL1 CYP2J2 STX12 SIKE1 SNX7 EFCAB7 CLIC4 CDKN2C IQCC STMN1 ZNF644 ZNF593 CSMD2 NASP TRMT13 CLCA4 UROD SLC16A1 OLFML3 PADI6 ASAP3 B4GALT2 RHBDL2 CYP4B1 ZBTB8B PAFAH2 HIPK1 SZRD1 ASB17 CRYZ SCP2 CTH C1orf185 VANGL1 TFAP2E NHLH2 CELA3A RSRP1 ZMPSTE24 MAB21L3 EIF3I RBBP4 CCDC24 MAST2 GBP6 STXBP3 MANEAL MOB3C USP48 USP33 TACSTD2 CDCA8 CYB561D1 RAB42 SH3BGRL3 TXNIP VAV3 SRRM1 TUT4 UBL4B PSRC1 ARID1A OTUD3 CLDN19 ANKRD35 PGM1 RNF11 CDCP2 TMEM234 RBM8A NFIA RHD TAL1 HOOK1 BRDT LAPTM5 ZZZ3 MFAP2 DAB1 EVA1B SYT6 IFI44L HNRNPR GMEB1 BCAR3 BCL2L15 EPS15 LRIF1 MSH4 CATSPER4 ZBTB40 PHGDH THRAP3 COA7 RNPC3 HTR6 CELSR2 DNASE2B HMGB4 GBP2 DMAP1 ACTL8 IFNLR1 CELA3B SLC1A7 ELAPOR1 LRRC8C OPRD1 PLPP3 SPATA21 MATN1 LIX1L LRIG2 LDLRAD1 CASQ2 C1orf210 TIE1 HTR1D GCLM DDAH1 PRMT6 ZNF683 GPBP1L1 CDC20 KLHL27 C8B HJV HMGN2 AMY1C ROR1 CAPZA1 GJB4 MKNK1 PATJ MRPL37 ZMYM4 UQCRH TMEM61 IGSF21 GTF2B IPO13 EYA3 GLMN DMRTA2 PRKAA2 ZSWIM5 PPCS CFAP57 RNF220 LRRC41 WDR47 KLF17 RTCA GNG5 ERI3 SH2D5 NBPF4 NOTCH2 CTTNBP2NL TTC39A KNCN PEF1 C1orf141 PHTF1 GALE PIGK ARHGAP29 NBPF1 LRRC8D PADI4 CPLANE2 VCAM1 PPIAL4G CRYBG2 C1orf87 S1PR1 NR0B2 PLA2G5 SMPDL3B DRAM2 TOE1 JAK1 SFPQ HIVEP3 ZNF436 CMPK1 DDOST MAN1A2 FRRS1 MYOM3 TMEM35B NTNG1 RPL11 MAN1C1 ARHGEF19 CSF3R KCNA2 TRIM62 IL12RB2 RUMY4 NBPF3 FAM151A SLC5A9 GJA9 NRDC RPAP2 ITGB3BP PPIAL4A HSD3B1 TLCD4 ECE1 TAFA3 ALG14 EMC1 PARS2 ZNF362 DDX20 COL16A1 PTGFRN EIF2B3 LMO4 KCNA10 TMEM59 NHSL3 CYP4X1 FCN3 TINAGL1 CLCNKB POU3F1 SLC22A15 ADAM30 P3H1 TMEM39B C1orf162 ATPAF1 HDAC1 TMEM50A ZCCHC17 MYCBP KDM4A AGO1 PTAFR NCMAP STPG1 GBP1 OSBPL9 ATG4C ATP6V0B SRGAP2B CDC7 SLFNL1 SRSF4 SPATA6 GNL2 BTBD8 GRIK3 GBP7 MMACHC PPIH CNN3 HEYL ZNF326 NDC1 RPL5 IGSF3 STK40 TENT5B AKIRIN1 SERINC2 DENND2C SHISAL2A CDA GDAP2 RUNX3 GUCA2A MYSM1 RRAGC AMY1A DNAJC8 RBM15 PRPF38B MICOS10 CNKSR1 IFFO2 SYDE2 ANKRD13C GJA4 PSMB2 NBPF9 CCDC18 ZRANB2 SYPL2 SLC25A24 CTPS1 NUDC PSMA5 ST7L TTF2 ARHGEF10L MUTYH MNMIP1 GSTM1 CDC14A KCND3 SSX2IP AGL GBP4 COL8A2 RAVER2 DLGAP3 TRNAU1AP FAM167B CIMAP2 AIRIM DEPDC1 EPB41 ZBTB8A PLK3 DOCK7 GLIS1 CSDE1 PDE4DIP SLC44A3

Column: 41467_2018_6162_MOESM7_ESM.xlsx-4_-_Sig_CNAs-Unnamed_23
Caption: Supplementary Data 4
Genes (16): H3C14 H2AC19 SV2A H3C13 H3C15 H2AC20 H2BC21 H2BC18 FCGR1A H4C14 BOLA1 SF3B4 H4C15 H2AC21 MTMR11 H2AC18

Column: 41467_2018_6162_MOESM7_ESM.xlsx-4_-_Sig_CNAs-Unnamed_24
Caption: Supplementary Data 4
Genes (16): FRYL LRRC66 SPATA18 TEC SGCB USP46 SLC10A4 ERVMER34-1 DCUN1D4 OCIAD1 CWH43 SCFD2 OCIAD2 RASL11B SLAIN2 ZAR1

Column: 41467_2018_6162_MOESM7_ESM.xlsx-4_-_Sig_CNAs-Unnamed_26
Caption: Supplementary Data 4
Genes (17): WNK1 NINJ2 ADIPOR2 KDM5A IQSEC3 SLC6A12 LRTM2 RAD52 CACNA1C DCP1B FBXL14 WNT5B ERC1 B4GALNT3 CACNA2D4 SLC6A13 CCDC77
